Paper: PMC11440649
Source: Rummagene, which extracts columns of genes from supplementary tables. Genes are given as human symbols even where the study used another organism, and not in the table's order.

Column: nn4c07844_si_001.pdf-0-Antibody
Genes (13): BCL11B, DCX, FOXG1, GFAP, GSX2, MAP2, NKX2-1, PAX6, POU3F2, PPP1R1B, SATB2, SOX2, TBR1
